Gene lists read by software from the paper's tables and supplementary files (Rummagene). Names were converted to human gene symbols, whatever the organism studied; row order is not kept.

Genes (6): CDK7, IL10, LPP, NLRC4, OCLN, UGT1A4
Column: S0950268821002636sup001.docx-0-Gene
Caption: click here to view supplementary material

Paper: PMC8755530
